Gene lists read by software from the paper's tables and supplementary files (Rummagene). Names were converted to human gene symbols, whatever the organism studied; row order is not kept.

Genes (281): NDUFS8 SLC25A1 MICOS10 ACAT1 BET1 UQCR10 SEC23A MT-CYB CHCHD6 MTCH2 ACO2 ATP5ME ATP5MJ TIMM21 NDUFB6 SLC25A12 MDH2 MT-ND5 COX6B1 NDUFV2 TMED10 PRKAG1 TOMM20 GRPEL1 ME2 ERLIN2 TMEM126A ARL1 VDAC1 CHCHD3 GCDH SAMM50 ACADSB SIRT3 TMED7 RNASEL GFER SLC25A20 DHRS7 FXN NDUFA3 SLC25A44 TRAF3IP3 CYB5R1 RFTN1 NDUFS4 PHB2 HARS2 TMED4 ACADS SDHD SLC25A46 ATP5IF1 RAB29 UQCRB TMED2 TIMM17B IARS2 NDUFS6 MAN2A2 EMC6 ETFB ARL8B TRAPPC6B CPT2 ECI1 NIPSNAP2 TOMM7 NDUFB4 PEX16 HSD17B10 NDUFA10 MCUR1 NDUFV3 OXSM COX8A COQ9 SLC25A24 CHCHD4 ATP5MG NDUFA7 NDUFA6 ATP5PO SMDT1 NME3 HADHA POLB MT-ATP8 UQCRC1 COX7C NDUFB2 SLC25A11 COX7A2 NIPSNAP1 ACADVL TIMM17A TMED8 PRDX3 ALDH9A1 TIMM8A NDUFA2 HSPA9 NDUFS1 SARS2 ATP5F1E MICOS13 IDH3B DLST NDUFA8 SLC25A33 BAK1 SLC25A32 ACAD9 LMAN1 UQCR11 DLAT TOMM6 TMEM11 AGK GTF2H4 TIMM10 SDHC TMED5 SLC25A15 NDUFB1 PLGRKT PTRH2 UGGT1 SLC25A13 EMC3 ATP5MK APOO TUFM TMED9 MTX2 COQ3 APMAP NDUFA12 TIMM8B PRDX5 ATP5F1B HIBADH OPA3 SLC25A29 CYB5B NDUFS5 NDUFS2 NOS3 NDUFB11 ANXA7 UQCRFS1 TIMM50 NDUFA11 COX4I1 STOML2 TIMM22 ATP5PD TMEM256 ATP5PB DNAJC11 IMMT MT-ND3 COX5A VDAC2 ATP5MF EMC1 OXA1L AK2 TMED3 MT-ND1 SLC25A42 NDUFS7 TIMM23 CBR4 MT-ND4 UQCRH ATP5F1C GATD3 GRPEL2 TOMM70 ACADM SLC25A4 NDUFB9 NDUFA13 PDHX RAB2B ALDH6A1 SUCLG2 RO60 DLD VDAC3 NDUFA1 MT-CO3 TRAPPC9 NDUFV1 NDUFB8 FH ETFA TOMM40 EBI3 ATP5F1D LYPLA1 HADH ARL6IP5 MT-ATP6 MT-CO1 SLC25A5 IDH3A ATP5PF NDUFB7 SLC25A30 NDUFB5 MECR PPOX TIMM9 IDH3G APOOL HSD17B8 TMEM14C SLC25A26 COX7B SLC25A3 COX6A1 NDUFB3 PDPR SUCLG1 ECHS1 TOMM5 MT-CO2 DMAC2L TIMM13 SDHB MTX1 ACAA2 PHB1 NDUFB10 SLC25A6 SDHA TOMM40L TMED1 MTIF3 PTGES2 DGUOK HINT2 TIMM10B SLC25A19 ETFDH CPT1A ROMO1 SIRT5 BCAT2 ATP5F1A NDUFC1 HIGD1A CYC1 CS GLUD1 BCKDHB LYPLA2 RHOT1 NDUFA5 CYCS TOMM22 SLC25A40 SLC25A35 COA1 SLC25A22 PEX11B COX6C HADHB COX5B SLC25A10 TIMM44 OGDH UQCRQ NDUFA9 MT-ND2 UQCRC2 ERGIC1 NDUFS3 TMLHE
Column: MSB-19-e9503-s003.xlsx-ATP_synthase_prn_annot-Gene_names
Caption: to form the respirasome in the inner mitochondrial membrane (Wu et al, 2016; Dataset **EV3**)  Dataset EV3  Click here for additional data file

Genes (7): TIPIN DR1 CDC45 ASF1A CHEK1 ASF1B BAK1
Column: MSB-19-e9503-s004.xlsx-siRNAs_used-Name
Caption: high confidence for the positive controls and 10 (50%) new candidates (Fig 3F; Dataset **EV7**)  Dataset EV7  Click here for additional data file

Genes (47): PARK7 RIOK2 C1QBP CDC45 ZNF706 CLPX NUDT9 GCSH FOXP4 DUT ACOX1 GLRX5 HELLS BLVRA APP MTX2 GTF2I CDCA7L EML2 FTO THNSL1 GTF3C5 TALDO1 HPDL CNN3 MAP3K3 ATAD2 DNAJA3 GATAD2A ZNF121 IRF2BP1 ATAD2B FAM53C FAR1 PSME3IP1 CENPM FASTKD3 VAPB FAM107B GATB ZMYM3 GPX1 CREBBP RBIS MRGBP LGALS3 NOB1
Column: MSB-19-e9503-s004.xlsx-Candidates_siRNA_screen-Candidate
Caption: high confidence for the positive controls and 10 (50%) new candidates (Fig 3F; Dataset **EV7**)  Dataset EV7  Click here for additional data file

Paper: PMC10167480
